Paper: PMC9310743
Source: Rummagene, which extracts columns of genes from supplementary tables. Genes are given as human symbols even where the study used another organism, and not in the table's order.

Column: CYTO-101-374.nxml--Specificity; CYTO-101-374-s003.docx-1-Online_Table_2_Information_for_antibodies_included_in_the_final_21-marker_18-color_monocyte-centric_panel_1
Caption: monocytes, we can define a SLAN+ (CD14−/CD16++/SLAN+) and a SLAN− (CD14−/CD16++/SLAN−) subset [10, 11, 1**2**]  Reagents for OMIP‐083CD45CD66bCD3CD123CD19CD56TLR2CD14CD16SLANCCR2CX3CR1CXCR4CD36CD11cCD11bHLA‐DRCD86CD42bCD64PD‐1
Genes (14): PTPRC, FCGR1A, CD86, IL3RA, CCR2, CD14, NCAM1, CD19, SECISBP2L, CX3CR1, CXCR4, CD36, TLR2, CEACAM8

Column: CYTO-101-374-s003.docx-2-Online_Table_3_Information_for_all_other_antibodies_tested_during_optimization_1
Caption: a pan marker and, here, eliminates HLA‐DR (variably expressed) and CD86 (dimly expressed) ( **Figure S9 of Data S1**)  Appendix S1: Supporting Information  Click here for additional data file
Genes (8): CD69, CD36, CD80, CD274, SELL, CD163, CCR2, TLR4

Column: CYTO-101-374-s003.docx-3-Online_Table_4_Fluorochrome_assignment_for_non-monocyte_cells_1
Caption: a pan marker and, here, eliminates HLA‐DR (variably expressed) and CD86 (dimly expressed) ( **Figure S9 of Data S1**)  Appendix S1: Supporting Information  Click here for additional data file
Genes (5): PTPRC, IL3RA, NCAM1, CEACAM8, CD19

Column: CYTO-101-374-s003.docx-6-Online_Table_7_Markers_tiered_based_on_importance_for_inclusion_into_panel_6
Caption: a pan marker and, here, eliminates HLA‐DR (variably expressed) and CD86 (dimly expressed) ( **Figure S9 of Data S1**)  Appendix S1: Supporting Information  Click here for additional data file
Genes (6): CCR5, TNFRSF1B, ITGB1, CCR4, ITGB2, TLR5

Column: CYTO-101-374-s003.docx-7-Online_Table_8_Marker_identification_and_fluorochrome_proposal_for_both_the_original_and_final_panels_1
Caption: a pan marker and, here, eliminates HLA‐DR (variably expressed) and CD86 (dimly expressed) ( **Figure S9 of Data S1**)  Appendix S1: Supporting Information  Click here for additional data file
Genes (20): CCR2, CD19, NCAM1, CX3CR1, CD86, CD69, CD14, CXCR4, CEACAM8, CD274, TLR2, TLR4, CD163, SELL, SECISBP2L, FCGR1A, CD36, CD80, IL3RA, PTPRC

Column: CYTO-101-374-s003.docx-9-Online_Table_10_Literature_investigating_the_expression_pattern_of_five_markers_on_monocytes
Caption: a pan marker and, here, eliminates HLA‐DR (variably expressed) and CD86 (dimly expressed) ( **Figure S9 of Data S1**)  Appendix S1: Supporting Information  Click here for additional data file
Genes (5): CD69, CD163, SELL, CD274, CD80

Column: CYTO-101-374-s003.docx-10-Online_Table_11_Online_Table_4_revised_-_markers_tiered_based_on_importance_for_inclusion_into_panel_1; CYTO-101-374-s003.docx-11-Online_Table_12_Online_Table_4_revised_-_markers_tiered_based_on_importance_for_inclusion_into_panel_1
Caption: a pan marker and, here, eliminates HLA‐DR (variably expressed) and CD86 (dimly expressed) ( **Figure S9 of Data S1**)  Appendix S1: Supporting Information  Click here for additional data file
Genes (8): CX3CR1, CCR2, NCAM1, IL3RA, CD14, CD19, CEACAM8, PTPRC
